Paper: PMC11992200
Source: Rummagene, which extracts columns of genes from supplementary tables. Genes are given as human symbols even where the study used another organism, and not in the table's order.

Column: 41598_2025_Article_97069.nxml-Table_5-Function
Genes (5): F5, ATP5PF, F7, F9, F8
